Paper: PMC10550629
Gene lists read by software from the paper's tables and supplementary files (Rummagene). Names were converted to human gene symbols, whatever the organism studied; row order is not kept.

Column: mmc3.docx-0-Gene
Caption: Multimedia component 3
Genes (15): NFKBIA, L1CAM, MECP2, CHD7, SHANK3, SETD5, GHSR, EED, PACS1, COL6A3, SLC9A6, POLR1A, RET, KDM6B, KMT5B
